Paper: PMC12055598
Source: Rummagene, which extracts columns of genes from supplementary tables. Genes are given as human symbols even where the study used another organism, and not in the table's order.

Column: 41375_2025_2565_MOESM2_ESM.xlsx-Sup_Table_2-gene
Genes (59): ABI1, ABL1, ABL2, AFDN, AFF1, BCL2, BCL6, BCL9, BCR, CBFA2T3, CBFB, CEBPA, CREBBP, CRLF2, CSF1R, DEK, DUX4, EPOR, ERG, ETV6, FLT3, FUS, GLIS2, HLF, HNRNPUL1, IGH, IKZF1, JAK2, KAT6A, KMT2A, LYN, MECOM, MEF2D, MLF1, MLLT1, MLLT10, MYC, MYH11, NPM1, NSD1, NUDT15, NUP214, NUP98, NUTM1, P2RY8, PAX5, PBX1, PDGFRA, PDGFRB, RPN1, RUNX1, RUNX1T1, TCF3, TCF4, TPMT, TYK2, ZEB2, ZNF362, ZNF384

Column: 41375_2025_2565_MOESM2_ESM.xlsx-Sup_Table_3-gene
Genes (143): ABL1, ABL2, ACIN1, AFDN, AFF1, ANGPT1, ARID1B, ATF7IP, AUTS2, BCL11B, BCL2, BCL9, BCR, BRAF, BRD9, CBFA2T2, CBFA2T3, CBFB, CCDC28A, CCND3, CDK6, CDKN2A, CEBPA, CEBPD, CREBBP, CRLF2, CSF1R, CUX1, CYP2C19, DACH1, DDX3X, DEK, DEXI, EBF1, ELL, ELMO1, ELN, EP300, EPOR, ERG, ETV6, EWSR1, FBRSL1, FEV, FLI1, FLT3, FOXP1, FUS, GATA1, GATA2, GLIS2, HAUS1, HLF, HNRNPH1, HNRNPUL1, HOXA10, HOXA11, HOXA13, HOXA9, HOXB9, IGH, IKZF1, JAK2, KAT6A, KDM5A, KMT2A, LMO1, LMO2, LNP1, LYN, MBNL1, MECOM, MEF2D, MLF1, MLLT1, MLLT10, MLLT11, MLLT3, MLLT6, MNX1, MRTFA, MYB, MYC, MYH11, NAP1L1, NCOA2, NCOA5, NCOR1, NFIX, NIPBL, NKX2-1, NOL4L, NPM1, NSD1, NUDT15, NUP214, NUP98, NUTM1, P2RY8, PAX5, PBX1, PDGFRA, PDGFRB, PICALM, PML, PRDM16, RANBP2, RAP1GDS1, RBM15, RCSD1, RPN1, RPP30, RUNX1, RUNX1T1, SEPTIN6, SET, SMARCA2, SPI1, SSBP2, STAG2, STIL, TAF15, TAL1, TAL2, TASP1, TCF3, TLX1, TLX3, TPMT, TRA, TRB, TYK2, UBTF, USP2, USP42, USP9X, ZC3HAV1, ZCCHC7, ZEB2, ZNF362, ZNF384, ZNF521, ZNF618

Column: 41375_2025_2565_MOESM2_ESM.xlsx-Supp_Table_4-gene
Genes (182): ABL1, ABL2, ACIN1, AFDN, AFF1, ANGPT1, ARID1B, ASXL1, ASXL2, ATF7IP, AUTS2, BCL11A, BCL11B, BCL2, BCL9, BCOR, BCORL1, BCR, BCS1L, BRAF, BRD9, CBFA2T2, CBFA2T3, CBFB, CCDC28A, CCND2, CCND3, CD164, CDK6, CDKN2A, CEBPA, CEBPD, CORO1A, CREBBP, CRLF2, CSF3R, CTCF, CUX1, CYP2C19, DACH1, DDX41, DEXI, DNM2, DNMT3A, EBF1, ELF5, ELL, ELMO1, ELN, EP300, EPOR, EPS15, ERG, ETV6, EWSR1, EZH2, FBRSL1, FEV, FLI1, FLT3, FOXP1, FUS, GATA1, GATA2, GLIS2, GLIS3, GNAS, HAUS1, HLF, HNRNPH1, HNRNPUL1, HOXB9, HRAS, IDH1, IDH2, IGH, IKZF1, IQGAP2, JAK2, JAK3, KAT6A, KDM5A, KDM6A, KIT, KMT2C, KMT2D, KRAS, LMO1, LMO2, LNP1, LYN, MANEA, MBNL1, MECOM, MEF2D, MGA, MLF1, MLLT1, MLLT11, MLLT3, MLLT6, MNX1, MPL, MRTFA, MYB, MYC, NAP1L1, NCOA2, NCOA5, NCOR1, NF1, NIPBL, NOL4L, NRAS, NSD1, NUDT15, NUP214, NUP98, NUTM1, P2RY8, PBX1, PDGFRA, PHF6, PICALM, PIGA, PLEK, PML, PPM1D, PPP2R3A, PRDM16, PRPF8, PTEN, PTPN11, RAD21, RAD51B, RANBP2, RAP1GDS1, RARA, RBM15, RCSD1, RPN1, RPP30, RRAS2, RUNX1, RUNX1T1, RUVBL1, SEPTIN6, SET, SETBP1, SETD2, SF3B1, SH2B3, SLC7A5, SMARCA2, SMC1A, SMC3, SPI1, SRSF2, SSBP2, STAG2, TAF15, TAL2, TASP1, TCF3, TET2, TLX1, TP53, TRB, TYK2, U2AF1, UBTF, USP42, WT1, ZBTB7A, ZC3HAV1, ZEB2, ZFP36L2, ZNF362, ZNF384, ZNF521, ZNF618, ZRSR2
